Gene lists read by software from the paper's tables and supplementary files (Rummagene). Names were converted to human gene symbols, whatever the organism studied; row order is not kept.

Genes (38): TRPV4, LRSAM1, PMP22, FIG4, DHTKD1, MARS1, SBF1, RAB7A, DYNC1H1, MTMR2, HARS1, SBF2, MORC2, MFN2, FGD4, AARS1, HSPB1, PRX, COA7, PDK3, NEFL, DNM2, PRPS1, EGR2, MPZ, AIFM1, PMP2, GDAP1, HSPB8, GJB1, JPH1, SLC25A46, ATP1A1, NAGLU, NDRG1, KIF1B, SH3TC2, SURF1
Column: ijms-21-07419.nxml--CMT_Subtype
Caption: and NCV, which helps to estimate the underlying pathology (demyelination or axonopathy) (https://neuromuscular.wustl.edu/) [8] (**Table 1**)  Characteristics of genes in which mutations are reported to cause CMTPMP22MPZLITAFEGR2NEFLPMP2KIF1BMFN2RAB7TRPV4GARSHSPB1GDAP1HSPB8DNM2AARSDYNC1H1LRSAM1DHKTD1MARSNAGLUHARSVCPMORC2ATP1A1TFGLaminA/CPNKPTRIM2IGHMBP2MMESPG11SLC25A46COA7KIF1AMTMR2SBF2SBF1SH3TC2NDRG1PRXHK1FGD4FIG4SURF1GJB1-PDK3AIFM1PRPS1YARSINF2GNB4KARSPLEKHG5COX6A1DRP2

Genes (51): SPG11, PRPS1, GDAP1, SLC25A46, TRIM2, FGD4, COX6A1, YARS1, DNM2, ATP1A1, KIF1A, PLEKHG5, MTMR2, MORC2, HARS1, FIG4, HSPB1, MFN2, GJB1, NAGLU, HSPB8, DYNC1H1, PRX, GNB4, TRPV4, INF2, PMP22, KARS1, HK1, DRP2, TFG, AIFM1, NDRG1, AARS1, KIF1B, MPZ, PDK3, VCP, NEFL, PNKP, MME, LRSAM1, EGR2, SURF1, SBF2, SH3TC2, COA7, LITAF, PMP2, IGHMBP2, SBF1
Column: ijms-21-07419.nxml--Gene_Symbol

Paper: PMC7582988
